Source: Rummagene, which extracts columns of genes from supplementary tables. Genes are given as human symbols even where the study used another organism, and not in the table's order.

Genes (5): CCNB1, CDK1, GAPDH, RRM2, TCEAL1
Column: 12957_2021_Article_2174.nxml--Gene_name
Caption: for the relative quantitation (RQ) of gene expression was used to determine CCNB1, CDK1, RRM**2**  Sequences of primers and oligosGAPDHCCNB1CDK1RRM2p53p21

Paper: PMC7938465
